Paper: PMC8807832
Source: Rummagene, which extracts columns of genes from supplementary tables. Genes are given as human symbols even where the study used another organism, and not in the table's order.

Column: 41467_2022_28271_MOESM5_ESM.xlsx-Sheet1-Unnamed_3
Caption: downstream consequences of ER stress-induced IRE1 activation: XBP1s-dependent transcriptional signaling, RIDD-associated RNA degradation, and TRAF**2**  Supplementary Data 2
Genes (16): DERL2, DNAJB9, DNAJC10, EDEM2, FICD, HSPA13, LMAN1, MBNL2, OSTC, PDIA5, SRP19, SRPRB, SSR1, SSR3, STT3A, UFM1

Column: 41467_2022_28271_MOESM5_ESM.xlsx-Sheet1-Unnamed_6
Caption: downstream consequences of ER stress-induced IRE1 activation: XBP1s-dependent transcriptional signaling, RIDD-associated RNA degradation, and TRAF**2**  Supplementary Data 2
Genes (14): ASNS, ATF3, ATF4, ATF6, CARS1, CEBPB, DDIT3, DDIT4, GADD45A, PPP1R15A, SLC1A4, TRIB3, WARS1, YARS1
